Paper: PMC12191883
Source: Rummagene, which extracts columns of genes from supplementary tables. Genes are given as human symbols even where the study used another organism, and not in the table's order.

Column: genes-16-00620.nxml-Table_1-RC_MRGs
Genes (14): PDX1 HKDC1 TRHDE VWC2 EPHX4 AZGP1 PITX2 WNT2 PDPN COL4A1 CLDN1 CPNE5 UNC5C GNG7
